Paper: PMC9256316
Source: Rummagene, which extracts columns of genes from supplementary tables. Genes are given as human symbols even where the study used another organism, and not in the table's order.

Column: CMMM2022-7174246.nxml--First-level_indicator
Caption: are calculated by the AHP method mentioned above, as shown in Tables 6 and **7**  Weights of primary and secondary indicators of studentsC1D2C2D4D5D6C3D8D9D10
Genes (7): ACKR2 C2 C3 CENPX DIO2 MAB21L3 UBA7
